Paper: PMC9034607 (part 5 of 5)
Gene lists read by software from the paper's tables and supplementary files (Rummagene). Names were converted to human gene symbols, whatever the organism studied; row order is not kept.

Column: 12864_2022_8544_MOESM10_ESM.csv--Gene_ID
Caption: ovotestes generated after up-switching at stage 6. They included heat shock genes DNAJB14 and HSP**9**  Additional file 10: Table S9. Genes differentially expressed between control ovotestes at 36 °C and ovotestes from the early developmental switch regime up-switched from 28 °C to 36 °C sampled at stage 9. A log-fold change cut-off of − 1 to 1 and P-value cut-off of 0.01 was applied. The “direction” column indicates genes that were upregulated in the up-switched ovotestes compared with control ovotestes (negative log-fold changes), and those that were upregulated in the control ovotestes compared with up-switched ovotestes (positive log-fold changes)
Genes (1779): AADAC AARSD1 ABCA1 ABCA12 ABCA4 ABCB11 ABCD1 ABCF3 ABCG1 ABHD12B ABHD4 ABI3 ABI3BP ABL1 ABLIM3 ABRACL ABRAXAS2 ABT1 ABTB2 ACAA1 ACAD11 ACAN ACAT1 ACE ACKR3 ACMSD ACSBG2 ACTL6A ACTN2 ACTR8 ACVR1C ACY3 ADAMTS15 ADAMTSL2 ADCK2 ADCK5 ADGRB3 ADGRD2 ADGRG2 ADPRS ADRA2A AFAP1L2 AFDN AGAP2 AGL AGPAT1 AGT AHSG AIF1 AIF1L AIRE AKAP1 AKR1D1 AKT1 ALAS1 ALDH3B1 ALDH4A1 ALG2 ALLC ALPK1 ALS2CL AMER2 AMN ANAPC10 ANAPC11 ANAPC4 ANGPTL3 ANGPTL4 ANKAR ANKEF1 ANKIB1 ANKRD1 ANKRD27 ANKRD28 ANKRD34A ANKRD37 ANKRD55 ANKRD6 ANKRD65 ANKS4B ANKZF1 ANPEP AOX1 AP2A2 AP2B1 AP4E1 AP4M1 APAF1 APBA2 APC2 APEH APELA APOA1 APOC2 AQP3 AQP9 ARAF ARAP1 ARFGEF1 ARFGEF3 ARFIP1 ARHGAP15 ARHGAP22 ARHGAP29 ARHGAP30 ARHGAP40 ARHGAP42 ARHGEF10 ARHGEF25 ARHGEF37 ARHGEF38 ARID5A ARIH2 ARL5C ARL6 ARL6IP6 ARL9 ARMC1 ARNT2 ARRDC2 ARSI ARX AS3MT ASAH2 ASB10 ASB2 ASB3 ASCC2 ASGR1 ASIC3 ASIC4 ASL ASPDH ASS1 ATAD1 ATAD3A ATF3 ATF6 ATG13 ATP10D ATP11B ATP12A ATP1A3 ATP2A1 ATP2C2 ATP4A ATP6V1G1 ATP8A1 ATP8A2 B3GALT2 B3GNT7 B3GNT8 B4GALNT4 B4GALT5 BAG4 BAHCC1 BANF1 BANK1 BAP1 BARD1 BCL6 BCL9L BCO1 BCOR BDNF BEST3 BHLHE40 BICRAL BID BIRC2 BLNK BMF BMP1 BNC1 BOC BOP1 BORCS7 BPHL BRINP2 BRMS1 BSND BTBD10 BTBD9 BTG1 BUD23 C1QA C1QB C1QC C1QL1 C1QL2 C1QTNF5 C1R C1S C2CD3 C8A C8B C9 CABP2 CABYR CACFD1 CACNB1 CACNB3 CACNB4 CALB2 CALCR CAMK1G CAMK2N1 CAMK4 CAMSAP3 CAMTA2 CAPS CARD14 CARHSP1 CASKIN1 CASS4 CAST CATSPER4 CAVIN2 CBFA2T3 CBX4 CBX6 CBY3 CCBE1 CCDC102A CCDC107 CCDC136 CCDC14 CCDC178 CCDC25 CCDC60 CCDC68 CCDC77 CCDC78 CCDC82 CCHCR1 CCL20 CCN2 CCZ1 CD101 CD3E CD44 CD5 CD79A CD83 CDC14A CDC25C CDC42EP3 CDCA5 CDH18 CDH22 CDH26 CDHR3 CDHR5 CDKL2 CDKN1A CDKN2D CDR2L CDS1 CDT1 CEBPA CEBPB CEBPD CEND1 CENPE CENPI CENPK CEP104 CEP135 CEP85 CEP97 CERS2 CFAP263 CFAP54 CFAP69 CFAP73 CFAP92 CFB CFD CGAS CHADL CHCHD7 CHD1L CHN2 CHPF CHRNA1 CHRNB2 CHRNE CIAO3 CIPC CIZ1 CKAP4 CKB CLCN1 CLCN4 CLCN6 CLEC3B CLPX CLTA CLTRN CLUL1 CLVS1 CMAS CMIP CMKLR1 CMTM4 CMTM6 CMTR1 CNBD2 CNDP1 CNEP1R1 CNNM2 CNTN4 COBLL1 COG5 COL1A1 COL1A2 COL3A1 COL8A1 COL9A1 COL9A3 COMT COMTD1 CP CPLX4 CPN1 CPNE3 CPNE8 CPNE9 CPSF2 CPT1A CPVL CRABP1 CRH CRHR2 CRISPLD2 CRMP1 CROCC CRYAB CRYBA1 CRYBG2 CSF1R CSRP1 CTDSPL CTNND2 CTSF CTSL CTTNBP2NL CTXN2 CUBN CUL4A CUX2 CXXC1 CXXC4 CYSRT1 CYTIP DAAM1 DAB2 DACT2 DACT3 DAGLA DBX1 DCAF6 DCDC1 DCDC2 DCLK2 DCN DCP2 DDAH1 DDB2 DDIT3 DDN DDX20 DDX54 DECR1 DENND2C DEPDC7 DGKD DGKZ DHX37 DHX8 DIPK1C DIRAS2 DIS3L DISP1 DIXDC1 DKK2 DKKL1 DLC1 DLGAP2 DLK1 DLX1 DLX4 DMPK DNAH12 DNAH14 DNAH6 DNAI7 DNAJA1 DNAJB12 DNAJC12 DNAJC17 DNAJC19 DNAJC21 DNAJC30 DNER DNLZ DNM1 DNTT DOCK6 DOCK8 DOLK DONSON DOP1B DPP3 DPP4 DRAXIN DRC4 DRC7 DSE DUSP8 DVL1 DYNLT4 DYTN E2F3 E2F8 EBNA1BP2 ECHDC1 ECPAS EDN1 EDN2 EDNRB EEF2K EFCAB11 EFCAB3 EFCAB6 EFCC1 EFHC2 EFNA1 EFTUD2 EGLN2 EGLN3 EGR1 EGR4 EHHADH EIF4EBP1 ELOVL5 ELP3 EMC4 EML1 ENC1 ENDOG ENPEP ENPP6 ENTPD1 ENTPD6 EPHA1 EPHA7 EPHB3 EPOR EPS8L3 ERBB2 ERBB4 ERCC4 ERGIC3 ERRFI1 ESCO1 ESPNL ETF1 ETNPPL ETV2 ETV4 ETV5 ETV6 EXOC2 EXOC3L1 EYA2 F12 F2R F2RL2 F5 FABP1 FABP2 FADS1 FAIM FAM120B FAM131A FAM13A FAM149A FAM149B1 FAM169A FAM180B FAM217B FAM221B FAM222A FAM227B FAM234B FAM76B FAM81B FANCA FAP FARS2 FAT3 FAXDC2 FBLIM1 FBLN7 FBXL14 FBXL16 FBXO32 FBXO33 FBXO4 FBXO43 FBXO5 FBXO8 FCHSD1 FEM1A FERMT3 FGA FGB FGF11 FGF18 FGFR3 FGG FHIP1A FHIT FHOD3 FIGNL1 FILIP1L FKBP14 FKBP5 FKTN FLACC1 FLAD1 FMNL2 FMOD FNDC1 FNDC10 FOSL2 FOXA3 FOXG1 FOXK1 FOXO3 FOXO6 FOXR1 FPGS FRMD3 FRYL FSCN3 FUT9 FUZ FYCO1 FYN FYRD1 FZD10 FZD5 GAB3 GABBR1 GABBR2 GABRA1 GABRB2 GAD1 GADD45B GADD45G GADL1 GAK GAL3ST1 GALK1 GALNT16 GALNT3 GALNT7 GAS7 GASK1A GBGT1 GC GCKR GCNT3 GCNT4 GDF6 GFM2 GFRA3 GGT1 GHSR GIPC3 GJA1 GLI1 GLIPR2 GLOD5 GLS GLUL GMIP GMNC GMNN GNAI1 GNAO1 GNG4 GNRH2 GNS GOLGA7 GOLGB1 GP1BA GPA33 GPAA1 GPCPD1 GPR137 GPR146 GPR150 GPR158 GPR161 GPR183 GPR3 GPR34 GPR35 GPR62 GPR68 GPR84 GPR85 GPSM2 GRAMD1C GRAP2 GRB14 GRIA2 GRIA3 GRIN2C GRM1 GRM3 GRN GSC GSG1 GSTP1 GTF2IRD1 GTF3C6 HAMP HAND1 HAO2 HAPLN3 HARBI1 HAS3 HBP1 HCRTR2 HDAC10 HDAC7 HDAC8 HDAC9 HDGF HEATR6 HECA HERC2 HES1 HIF3A HINFP HIVEP2 HK3 HLCS HMCN1 HMG20A HMGA2 HMMR HMOX1 HNRNPC HOXB1 HOXB3 HOXD8 HPN HPRT1 HPX HRG HRH2 HS6ST1 HSD3B7 HSF2BP HSPB1 HTRA3 HYAL2 IBTK ICOSLG IDNK IER3 IFT172 IFT56 IGBP1 IGF1 IGFALS IGFBP3 IGFBP4 IGSF6 IKZF3 IL10RA IL12RB1 IL15RA IL17RB IL17RC IL17RE IL27RA IL2RB IL31RA INAFM2 ING2 INKA1 INPP4A INSIG1 INSIG2 INTS12 INTS7 INTS8 INTU IP6K3 IPCEF1 IPO5 IPO9 IQGAP1 IRF6 IRF8 IRX1 ITGA1 ITGA2 ITGAL ITGB5 ITGB8 ITIH2 ITIH4 ITPKB IZUMO3 JADE1 JAGN1 JAK1 JARID2 JMJD6 KANSL1L KATNAL1 KATNIP KBTBD4 KCNAB3 KCNC4 KCNE4 KCNF1 KCNG1 KCNH1 KCNH6 KCNIP2 KCNJ15 KCNN1 KCNQ1 KCNS1 KCNT1 KCTD1 KCTD15 KCTD4 KCTD8 KDELR1 KDM5A KEL KHNYN KIAA0040 KIAA0586 KIAA1671 KIF7 KL KLB KLF10 KLF12 KLF2 KLHDC7A KLHL12 KLHL2 KLHL42 KLKB1 KPNA6 KRT222 KYAT1 KYAT3 L3MBTL1 LACTB2 LAMA1 LANCL2 LBH LBX2 LCMT2 LCT LCTL LDAH LDB1 LDLRAD1 LENG1 LENG8 LFNG LGALS12 LGALS3BP LHFPL6 LHX1 LHX5 LHX9 LIG3 LIN28B LINGO1 LIPC LMNTD1 LMO1 LMO2 LMO4 LMX1A LNX1 LONRF3 LOX LOXL2 LPAR3 LRCH2 LRFN4 LRG1 LRIF1 LRMDA LRP2 LRRC17 LRRC19 LRRC20 LRRC26 LRRC31 LRRC3B LRRC42 LRRC45 LRRC49 LRRC69 LRRC70 LRRC8D LRRIQ4 LRRN2 LRRTM3 LRSAM1 LSM8 LTBP2 LTK LUM LY96 MAB21L3 MACC1 MAFF MAG MAK MALRD1 MAMDC4 MAN1A1 MAN2B1 MANEAL MAP3K1 MAP3K5 MAPK1IP1L MAPK6 MAPK9 MAPKAP1 MAPKBP1 MARVELD1 MARVELD3 MASP2 MAST2 MAST4 MATN2 MATN3 MAZ MBTPS1 MCL1 MCM4 MCOLN3 MCTP2 MDFI MDFIC MDK MED14 MED20 MED23 MEGF11 MEI4 MEIS1 MET METRNL METTL13 METTL21A METTL25 MEX3B MFAP3 MFHAS1 MFNG MFSD6 MGAT1 MGAT2 MGAT3 MGAT4A MGAT4C MGAT5 MGAT5B MGLL MGP MIB2 MINAR1 MINDY4 MIOX MIP MIS12 MITF MIX23 MKS1 MLF1 MMAA MMD MMEL1 MMP23B MOB2 MPC1 MPRIP MRGBP MROH5 MRPL4 MRPL49 MRPL57 MSH3 MSL3 MSX2 MTF1 MTG1 MTHFD2L MTM1 MTMR11 MTO1 MTSS1 MTTP MTURN MUC5B MUSTN1 MVD MVP MXD4 MYBBP1A MYBL1 MYBPC3 MYCN MYCT1 MYF5 MYH9 MYL10 MYNN MYO1D MYORG MYRFL MYSM1 N4BP1 N4BP2L1 N4BP3 NAA25 NABP1 NADK NADK2 NAMPT NANOS1 NANP NANS NAXE NBR1 NCAM2 NCAPG2 NCF4 NCKAP1L NCMAP NCOA3 NCOA6 NDE1 NDUFAF4 NDUFAF8 NDUFB1 NEDD1 NEDD4L NEFL NEFM NEIL3 NEK6 NELFCD NELL2 NEO1 NETO2 NEURL2 NEUROG1 NFATC2 NFIC NFIL3 NFKBIE NFKBIZ NFYA NFYC NGF NGFR NHERF4 NHSL1 NIN NINL NIPAL1 NKRF NKX3-1 NMNAT3 NMRK2 NOA1 NOL11 NOP10 NOVA1 NOX4 NPAS3 NPEPPS NPFFR1 NPHP4 NPR3 NPRL2 NPTN NPTX2 NQO2 NR0B1 NR2F6 NRBF2 NRG2 NRP1 NRXN3 NSUN4 NSUN5 NSUN7 NT5DC2 NTHL1 NTNG1 NUBP2 NUFIP2 NUMBL NUP205 NUP37 NVL NXNL2 NXPE3 NXPH1 NYAP1 OARD1 OCA2 OCIAD2 OCLN OGDHL OGN OLA1 OLFML1 OLFML2A OPTC ORC4 OSBPL3 OSBPL6 OSR1 OSTN OTOA OTOGL OVCH1 OVCH2 OXTR P2RX2 P2RY11 P2RY8 P4HTM PABPC1L PAH PALM3 PAN3 PAPOLA PAQR6 PARD6A PARD6G PARP11 PARS2 PAX2 PAX8 PCBP4 PCCA PCK2 PCNX2 PCNX4 PCSK1 PCSK2 PCSK4 PDCD1LG2 PDE10A PDE1B PDE3A PDE3B PDE4B PDE4C PDE7B PDE9A PDGFB PDGFRL PDIA4 PDIA6 PDK2 PDK4 PDLIM7 PDSS2 PDXK PDXP PDZK1 PDZK1IP1 PEBP4 PECR PELO PER1 PES1 PET100 PEX1 PEX2 PFDN4 PFKFB4 PFKP PFN4 PGBD5 PHC3 PHLDA1 PHOSPHO1 PHTF1 PI4K2A PIANP PIAS4 PIF1 PIGB PIGF PIGK PIGQ PIK3CG PIK3R6 PIM1 PIRT PITPNM1 PKD1L3 PKMYT1 PKN3 PKNOX1 PKP2 PLA1A PLAC8 PLAG1 PLCD4 PLCL2 PLCXD1 PLEKHA7 PLEKHG1 PLEKHG4 PLEKHG7 PLEKHH1 PLEKHN1 PLG PLK2 PLK4 PLOD2 PLPP1 PLPP2 PLPPR1 PLPPR2 PLS1 PLSCR3 PLXNA1 PLXNA3 PLXNB1 PLXND1 PMFBP1 PMM1 PNMT PNPLA6 PNPLA7 POC1B POLI POLR3C POLR3F POU2AF1 POU2F3 POU3F1 POU3F3 POU6F1 PP2D1 PPID PPM1A PPP1R10 PPP1R16B PPP1R18 PPP1R1B PPP1R3A PPP1R3C PPP2R2C PPP4R4 PPP6C PPP6R2 PRDM6 PRELID3B PRKCA PRKCZ PRKRIP1 PRLR PRMT3 PRODH2 PROX2 PRPF31 PRPS2 PRR15 PRSS12 PRXL2C PSME4 PSPH PTCD3 PTCH1 PTCH2 PTEN PTGER1 PTGER3 PTGER4 PTGIS PTGS2 PTK6 PTPN22 PTPN9 PTPRB PTPRM PTPRO PTPRR PTRH1 PTTG1IP PTX3 PUS3 PXDN PYGM QPCT QPRT RAB10 RAB11FIP3 RAB11FIP4 RAB20 RAB26 RAB29 RAB39A RAB3IP RABGAP1L RACGAP1 RAD51D RAD54L RAG1 RAI14 RALGPS1 RALY RAP1GDS1 RAP2A RAP2B RAPSN RASGEF1A RASSF10 RBL2 RBM23 RBM28 RBM7 RBMS2 RBP2 RBP5 RBP7 RCAN1 RCSD1 RDH8 RELB RELCH RENBP REP15 RET RETN RFC4 RFESD RFLNB RFX1 RFX2 RFX5 RGS1 RGS14 RGS2 RGS3 RGS7 RHBDD2 RHBDF2 RHBDL3 RHCG RHOBTB2 RHOF RHOJ RIMKLB RINT1 RIPK3 RMDN2 RNASEH2A RNASEH2C RNF10 RNF114 RNF128 RNF141 RNF144B RNF152 RNF24 RNF32 RNF43 ROBO1 RPE65 RPGRIP1 RPH3AL RPIA RPS6KA1 RPS6KA3 RPTOR RPUSD2 RRAS RRM2B RSAD2 RSPO1 RTCA RTN4 RTN4R RTTN RUSC2 S100A6 SACS SAMD4A SAMHD1 SAP30 SASH3 SAXO1 SBNO2 SCMH1 SCN1B SCN3B SCN4A SCRN1 SCUBE3 SDC1 SDC4 SDCBP2 SDHAF3 SEC24B SEL1L3 SEMA3A SEMA4G SEMA5A SEMA6A SEMA6C SEPSECS SERPINB1 SERPIND1 SERPING1 SERPINH1 SESN1 SESTD1 SFT2D1 SGO2 SH2D3C SH3RF1 SHANK1 SHARPIN SHBG SHC3 SHCBP1L SHISA2 SHISA3 SHISA6 SIKE1 SIRAL1 SKAP1 SKIDA1 SLA SLAIN2 SLC12A1 SLC12A2 SLC12A3 SLC12A4 SLC12A8 SLC13A1 SLC13A3 SLC15A2 SLC15A4 SLC16A10 SLC16A12 SLC16A14 SLC16A4 SLC16A9 SLC17A9 SLC19A3 SLC1A5 SLC23A1 SLC23A2 SLC25A12 SLC25A21 SLC25A22 SLC25A28 SLC25A32 SLC25A40 SLC25A45 SLC25A47 SLC25A48 SLC26A1 SLC26A2 SLC26A8 SLC26A9 SLC29A1 SLC29A3 SLC2A12 SLC30A10 SLC31A2 SLC34A1 SLC35E3 SLC36A4 SLC37A2 SLC37A4 SLC38A2 SLC38A4 SLC39A10 SLC39A5 SLC39A8 SLC3A1 SLC41A2 SLC44A3 SLC5A1 SLC5A10 SLC5A11 SLC5A12 SLC5A2 SLC5A3 SLC5A9 SLC66A2 SLC68A1 SLC6A1 SLC6A17 SLC6A19 SLC6A7 SLC6A9 SLC7A13 SLC7A3 SLC7A5 SLC7A9 SLCO1B3 SLIT2 SLIT3 SLITRK1 SMAD1 SMARCB1 SMARCD1 SMCO1 SMCO3 SMIM24 SMIM7 SMOX SNAI3 SNRNP40 SNRPG SNTN SNX31 SNX33 SOCS3 SORBS2 SORL1 SOST SOSTDC1 SOX8 SP5 SPATA1 SPATA17 SPATS2 SPATS2L SPICE1 SPINK2 SPN SPNS2 SPRN SPRTN SPRY4 SPSB4 SPTBN2 SQSTM1 SRSF10 SSTR1 SSTR5 SSU72 ST3GAL1 STAB1 STAC STAMBPL1 STAR STAT1 STAT2 STAT3 STEAP3 STEAP4 STIL STK17A STK39 STON1 STPG4 STRA6 STRADA STRIP1 STRN4 STUM STX10 STX18 STX1B STYX SUCLG2 SULT2B1 SUN1 SUPT16H SUPT7L SUSD2 SUSD3 SUSD4 SUSD6 SUZ12 SV2B SVOP SYDE2 SYK SYNDIG1L SYNE1 SYNE4 SYNGAP1 SYNGR4 SYT1 SYT3 SYTL1 TAF1A TAF1D TAF5L TAFA1 TAOK1 TAP1 TAP2 TAT TATDN1 TATDN2 TBC1D10B TBC1D5 TBC1D8B TBCA TBX1 TBXA2R TCAP TCEA1 TCEA3 TCTN2 TENM2 TENM3 TENT5C TEX11 TFEB TFEC TFPI2 TG TGM2 THBS1 THEMIS2 THOC6 THSD1 THY1 TIAM2 TIGD1 TIMM8B TIMP4 TIPE1 TIPE2 TLCD3A TLE2 TLE4 TLR2 TLR3 TLR5 TMC3 TMC6 TMCC1 TMED6 TMEM106C TMEM107 TMEM117 TMEM120A TMEM121 TMEM131 TMEM131L TMEM139 TMEM150A TMEM170B TMEM174 TMEM187 TMEM222 TMEM231 TMEM240 TMEM266 TMEM269 TMEM41A TMEM71 TMEM72 TMEM79 TMEM91 TMOD4 TMPO TMPRSS7 TMTC1 TMTC4 TNFAIP2 TNFRSF11B TNFRSF12A TNFRSF14 TNFRSF19 TNFRSF6B TNIP1 TNIP3 TNK1 TNK2 TNPO2 TNR TOR2A TOX TPPP3 TRA2A TRADD TRAFD1 TRANK1 TRAPPC11 TRAPPC12 TRAPPC2L TRIB2 TRIM25 TRIM72 TRIP4 TRPM3 TRPM5 TRPM8 TSACC TSEN34 TSNAXIP1 TSPAN13 TSPAN16 TSPOAP1 TSR1 TST TTC28 TTC31 TTI1 TTLL2 TTLL5 TUBA8 TUBE1 TUBG1 TUBGCP5 TULP1 TUSC1 TWIST1 TYMP TYW3 TYW5 U2AF2 UAP1L1 UBAP1 UBASH3B UBE2C UBE2G1 UBE2J2 UBE2W UBE2Z UBQLN4 UBXN11 UBXN2B UCKL1 UCN UGCG UHMK1 ULK2 UNC50 USH1C USH1G USP11 USP35 USP46 USP8 USPL1 UTP23 UTS2R VAMP3 VAMP8 VANGL2 VAV2 VCP VEGFD VEPH1 VGF VGLL4 VIL1 VILL VMAC VPS13D VSIG10L VSIG4 VSTM2A VTA1 VTN VWF WAS WASF3 WDFY1 WDFY3 WDR17 WDR19 WDR27 WDR33 WDR35 WDR36 WDR53 WDR6 WDR64 WDR7 WDR74 WDR81 WDR89 WFDC1 WFDC3 WFIKKN2 WIPI1 WNT11 WNT4 WNT7A WNT7B WRAP53 WT1 WWP1 XDH XIAP XKR5 XPO1 XRCC1 XRCC5 YIF1B YPEL3 YPEL4 YPEL5 YTHDC2 ZACN ZBTB11 ZBTB16 ZBTB18 ZBTB3 ZBTB35 ZBTB43 ZBTB48 ZBTB7B ZC2HC1B ZC3H12A ZC3H12D ZC4H2 ZDHHC20 ZDHHC7 ZFAND4 ZFHX3 ZFYVE1 ZFYVE16 ZHX3 ZIC2 ZMAT3 ZMIZ1 ZMIZ2 ZMYM2 ZMYND12 ZMYND15 ZNF236 ZNF280D ZNF367 ZNF385C ZNF395 ZNF593 ZNF598 ZNF804A ZNHIT1 ZNHIT3 ZP1 ZPLD1 ZRANB3 ZSWIM5 ZSWIM6 ZW10 ZYG11B
